Paper: PMC9662924
Gene lists read by software from the paper's tables and supplementary files (Rummagene). Names were converted to human gene symbols, whatever the organism studied; row order is not kept.

Column: ccr-22-0404_supplementary_file_1_suppfs1.xlsx-FB_norm_all_signature_gene_stan-Protein
Caption: Click here for additional data file
Genes (250): ABHD1, ACER2, ACRV1, ACTRT2, ACVR2A, AGMAT, ALDH1L2, ALDH3A1, ANKDD1A, AQP11, ARHGAP8, ARHGEF3, ARL14EP, ARTN, ASB6, ASCC1, ASCL1, ASPH, ATF5, ATP1B4, ATP6V0A4, ATP6V1G3, BDNF, BEND6, BNIPL, BOP1, BUB3, C10orf53, C2orf15, C2orf66, C7orf25, CALHM1, CAPN7, CAPS2, CBFA2T3, CBX3, CCDC107, CCL17, CCNG2, CCNT1, CD177, CD300LB, CDC23, CDC27, CDCA8, CDKL2, CELA1, CELA2B, CELA3B, CFAP61, CHIC2, CIAO2B, CLPS, CNP, COLEC10, COX16, COX5A, CPSF3, CSK, CSTL1, CTDSPL2, CXCL16, CYP11B2, DAD1, DDX23, DEFB129, DEPTOR, DHX29, DIABLO, DIDO1, DIPK2A, DYNC1H1, ECD, ECSIT, EEF1G, ELMOD3, EMC2, EPB41L1, ERCC8, FAM156A, FAN1, FBXO3, FJX1, GATD3, GBA1, GDF9, GNPAT, GPR176, GTPBP6, H3C1, HAAO, HSD3B1, HSFX1, HTR4, HYAL1, IFITM3, IFNA8, IGIP, IGL, IQCB1, ISL1, ITGA5, JADE3, KBTBD12, KCNA2, KCND2, KRT33B, LILRB5, LONRF2, LZTR1, MAGEA11, MAGEA3, MAGEA4, MAGEB10, MARK4, MAX, MESP2, METTL13, METTL9, MFAP5, MIER2, MMP11, MMP3, MRAS, MRPL39, MS4A3, MSGN1, MYCN, MYOG, NCBP2AS2, NDRG3, NDUFA5, NEDD4L, NLK, NOXA1, NR2F6, NTSR2, NUP133, NUP62, OGDH, OGFR, OLFM1, OR11H12, OR2B11, OSGIN1, OXSR1, PAK1, PAK2, PDP2, PDXDC1, PIGR, PIWIL2, PLAUR, PLEKHG6, PLGRKT, PNPLA3, PPP1R12B, PPP2R2D, PRMT8, PRSS3, PRTN3, PSKH1, PSMA4, PSMG1, PTEN, RAB27A, RAET1L, RASEF, RBAK, RBM33, RGR, RHBDF2, RNF8, RRM1, RTF2, SCAMP1, SCARA5, SCHIP1, SCUBE1, SELPLG, SERPINF2, SESN3, SFXN1, SGTA, SH3BP5, SH3RF2, SIK1, SIRPA, SKAP1, SLC22A12, SLC22A6, SLC23A1, SLC25A43, SLC30A5, SLC34A1, SLC43A2, SLC67A2, SLC6A11, SLCO2A1, SPACA1, SPANXA1, SPATC1L, SPINK7, SPON2, SPX, SRPX2, STX16, SUCNR1, SUSD3, SV2A, SYT11, TAF6, TBP, TCF19, TDRD3, TES, TGFBRAP1, TMEM106B, TMEM116, TMEM147, TMEM204, TMEM31, TNFRSF25, TNFSF11, TOP3B, TRIM48, TRIM5, TRNAU1AP, TSFM, TTC31, TTC39B, TTC6, TTL, TTLL13, TWF1, UBA6, UFSP2, UGT2B15, VSIR, WNT7A, ZBTB12, ZFYVE19, ZHX3, ZNF254, ZNF521, ZNF622, ZNF624, ZNF646, ZNF710, ZNF726
